Paper: PMC3858413
Source: Rummagene, which extracts columns of genes from supplementary tables. Genes are given as human symbols even where the study used another organism, and not in the table's order.

Column: v1.xml-Table_1-Targets
Genes (6): AKT1 EGFR IGF1R MAP2K7 PTK2 TP53
